Paper: PMC13575156 (part 1 of 18)
Source: Rummagene, which extracts columns of genes from supplementary tables. Genes are given as human symbols even where the study used another organism, and not in the table's order.

Column: 42003_2026_10802_MOESM3_ESM.xlsx-e28CPISVZ_results-Unnamed_12
Genes (2411): H2AX, MAOB, LRRC27, GSTM1, TPPP2, GPR37L1, IMPA2, ZNF521, NEK7, GATA4, ALDOA, RRP8, TRAF5, LRRC17, SFR1, PLOD1, FBXL12, CAVIN1, NTN1, RBMX2, BNIP3L, DSN1, MICB, MLF1, MCM4, ACLY, PLPP3, TIMELESS, PNOC, LAPTM4A, SAMSN1, TOR3A, CPSF2, TM4SF1, IL4R, TAF1, VCL, OTUD7B, ADCYAP1, TNFRSF1A, HES4, P2RX1, AKR1E2, NUDT7, BAG3, PLAT, TMEM109, IGSF11, TPRG1L, CKB, DDX20, SYT9, TCERG1L, TMEM164, GADD45G, HMOX1, MMP25, ZIC3, MYO3A, BOC, SCPEP1, ISLR, ZNF770, CTSZ, PGF, MYO1B, STK39, BRCA2, PHLDB3, CCAR1, PAG1, PHACTR2, PKN3, BCL2L12, MYO10, HEATR5A, EPB41L2, RNF26, PARL, TTC29, PLEKHB1, SPATA13, ASAP2, ID4, SLK, CREB3L2, IFT80, DHX32, PGM5, SEPHS1, SLC43A3, GRAMD1C, MEN1, P3H2, GFAP, MSS51, EIF2AK2, KIAA1328, ISL1, PCBD2, SLC39A8, RBMS2, CCDC18, SNX14, RDH10, TP53I13, FUCA2, GPD1, NRXN3, SMC3, REXO1, PLA2R1, MRPL13, RFC3, GLIS3, CDC42EP1, POC1A, ZNF618, ERICH2, EEF2KMT, HCFC1, LSM3, ECI2, ARHGEF26, POLG, HADHA, TNC, MPDZ, RAD51, EBF2, DAZAP2, ALDH4A1, DCTD, PRTG, GLIPR1L2, DIRAS3, DENND1B, EZH2, UBXN4, STARD13, CRELD2, NOL3, CTNNA1, TMEM256, SREK1, BUD23, TCEA1, SMCO3, CNTRL, MBD6, RPL11, CDC25A, CENPO, TMEM123, FOXN4, NFYB, PLCE1, IQGAP3, AMOTL1, GINM1, RUNX1, SALL2, CERS5, CDC45, JADE1, TMEM220, FGFR2, PGM2, ANAPC13, LIX1, RIPK2, TPM2, SLC14A1, RGS10, LUZP2, NCAPG, RBL1, FSTL5, USP39, POLD2, ELN, PRIM1, POPDC2, LPAR4, IL13RA1, HSD17B7, IRF8, THRB, CCNE1, E2F8, TTC8, GAS2L3, STK17B, EDNRB, DHX9, AP3M1, CCNE2, UQCRFS1, C1QL4, AAMDC, PABPC4L, LAMTOR3, CBR1, RPRD1B, ZWINT, CALD1, PMM2, ECHDC1, LSM4, CSAD, DNAJB1, CD48, ZNF219, ZIC4, SUSD1, ACSL1, ARHGAP29, CD93, NELFCD, CTBP2, CAVIN3, RCOR2, IL1B, INSM1, PALS1, BRCA1, UBE2S, GXYLT1, GPC3, ORAI1, MYOF, TCEAL9, FZD5, OGFRL1, SOX17, TRAF3IP2, DIPK1C, GALNT10, DDO, B4GALT1, SLC8B1, NQO2, TMTC3, DDR1, DPY19L4, KIAA1958, LNX2, GRIN2C, VCAM1, CATSPERD, MBOAT1, KDM3A, GAB1, RXYLT1, SIX5, QKI, AP1S2, SLFN13, FAM76A, TSPO, TPP1, NMI, MTHFS, SDC1, BBX, DYNLT3, ARID2, FKBP5, TNFRSF19, HEXB, SPR, RGCC, CBX5, ACTN1, ZDHHC15, SNX18, TMX4, APH1B, HMBOX1, RGS5, ADGRF5, SEMA5A, FAM89A, ZEB1, ARHGAP28, SEMA3G, MRPS18C, SAMD11, CBX2, ASAP1, HSD17B10, RNASEH2B, GCNT1, ERFE, ZBTB46, SLC25A21, MFSD8, FBXO34, UBXN8, PXMP2, FUT9, TRMT2A, DEPDC1, SPECC1, TMBIM1, CTSA, TMEM63A, GKAP1, SIRPA, SHMT1, ORC6, FAM120A, POLE3, SEPTIN7, HEG1, DNAAF5, SMC1A, TMEM267, VIP, XYLB, ZBTB20, ZDHHC1, DUSP6, S100A11, CIT, DNMT3A, CASQ1, PARP2, CD99, XAF1, SNRNP35, ADK, ASCL1, IPO11, CHD7, CDK6, CELSR1, GOLIM4, SLC25A18, PRMT6, FKBP10, HADHB, LRR1, ID3, DEUP1, KAT6A, LRRC18, CBR4, SP8, SMAD5, CUTA, RBBP8, EIF2D, BTBD17, KANK2, RECQL4, MTHFD2, DNAAF6, ITCH, CHST3, FAM181B, MGST2, CBX1, RHNO1, CCNJ, CALHM5, IGDCC3, KMT5C, MINDY1, SOX2, ATP11B, MTAP, MIS18A, MARCKS, TSPAN33, TMEM132B, TOMM34, UTP20, PFN1, PPP1R2, APPL2, LRRIQ1, COL5A1, TK1, DERA, PKNOX1, PPID, WDHD1, WWC2, GPT2, MRPL54, TOR1AIP1, YME1L1, RUVBL1, DNAJC19, LDLR, NSUN6, THAP9, SNRPA, SPOCD1, RIOX2, NR1D2, HIPK2, NRIP1, MYH14, GCNT2, RAB31, FZD3, MMRN1, TMEM182, CASP8AP2, PSMG2, SAP30, SMC6, CHORDC1, GPR156, NR2E1, AGFG1, CP, LIPG, MRPL51, TMEM51, ZNF704, DIMT1, PAX6, CRISPLD1, PON3, PLSCR4, NLGN4X, STC1, XPNPEP3, GCLM, TAGLN2, CD34, KIF18A, ATF1, MAP3K4, ZYX, GABPB1, ROR1, PPP5C, ITGB1, GLDC, ASB1, XRCC4, RPA1, COQ5, RFLNA, CEP135, ATOSA, ZIC5, NES, RXRA, STX10, SGO2, RHPN1, MTARC2, ALDH7A1, STK38L, MGME1, DECR1, PDGFD, DLL1, SLC4A4, NAALADL2, TRIM47, DNAH5, STING1, SMPD2, TMEM134, TEAD2, LGALS3, CRKL, RBM38, ADIPOR2, PIMREG, HCK, DDAH1, THUMPD1, GTF3C4, ZNF518B, ZNF483, SCRN1, CAND1, JRKL, COL27A1, AKT1S1, HBS1L, RHOG, ZPBP, TMC5, TMTC4, RMDN2, BRPF3, CDCA7L, SFI1, SP2, NFKB1, PPWD1, NOP58, ASCC1, RHOA, MLEC, RAD9A, CEP72, TRERF1, GABPA, ZNF395, NEUROD4, ARHGAP25, SMARCA5, CXXC4, SP110, ZFP36L1, TEK, RCC2, CPNE2, GINS2, LIN9, PYGL, PPA2, SAP30L, PTPRC, FAM149B1, MYH11, ARMCX4, DCLRE1A, HTRA3, FAM131A, SZRD1, NSUN7, NUP205, TMEM94, CCDC167, ME2, IDH2, DPH6, ENPP2, PIAS1, MTM1, ITGB3BP, JDP2, GABRD, ARSB, SLC38A3, LRRN1, HMG20B, USP28, ANOS1, GLOD4, SPTA1, PAIP2, PIH1D1, CRTAC1, RTKN, CCDC158, IFT27, INVS, FARS2, TRABD2B, ARSG, DCBLD1, ELK3, TMTC1, TAF1B, CEBPD, RNF7, STXBP3, ZNF22, RGS1, TCF4, EFTUD2, TEFM, PRELID1, SVIP, BRIP1, KIF20A, NCSTN, POLA1, SLC30A1, NELFE, STAG1, PMP22, ASS1, BST2, DTL, STRA6, POLE, ETV5, CREB5, BANK1, RBKS, TACC3, RAD21, PRR11, EGLN3, PIP4K2A, SREK1IP1, EVC, QSOX1, ELOVL6, RHOJ, P2RY14, CCSER1, TMEM260, E2F2, STARD4, LHFPL3, ARX, DNAJC1, ETV4, SNX17, GPX8, SEMA3B, SOX9, TMEM232, AMPD3, PAK4, PHF19, ABRAXAS2, PPP1R36, ZNF280D, SMYD2, ANKRD13A, PRKRIP1, PCLAF, CPT1A, KIF21A, SAMD9, DLX1, CEP78, CDT1, TRPS1, STK32C, TPP2, GLUL, ITGB8, UHRF2, SERPING1, CAST, PTPRK, HNRNPLL, CTNNBL1, SPARC, SEPTIN9, CECR2, FIGN, DDC, MTBP, RBCK1, L3HYPDH, ADGRG1, SLBP, PMFBP1, WTIP, RAD54L, TIMD4, CNIH4, MIPOL1, CD14, GALM, NKX3-1, TMEM170A, TCF7L1, LYN, PEX7, C5, EPHB4, HELLS, CENPL, PRSS16, H2AZ2, BNIP1, SLC15A2, FLNC, PRDM13, KCNAB3, GLI1, LHX8, CDK5RAP2, DNMT1, PDPN, ILK, SMCHD1, RP2, ZWILCH, ACAT2, SLCO1C1, CTSC, AASS, GOLPH3, MYBL1, SHC3, CCDC33, CENPH, CD86, CUTC, HACL1, ZNF572, UHMK1, RGS18, IPO8, CHEK1, ATP7B, TYW1, CPA4, ZNF536, PDIA5, ASF1A, UQCC3, CHCHD3, FZD8, NFE2L2, FAM114A2, ENO3, RHOBTB1, NPAS3, GLI3, CXCL12, FZD2, UGDH, SLCO5A1, LGR4, COX7A1, CCDC24, SNX2, RHOQ, FGGY, FKBP4, SUMF2, LAMA1, FANCE, FAM181A, XRCC3, GLCCI1, PRPF3, SRA1, PTPN14, NFATC4, SLC1A3, EPHA3, MCAM, UBAP1, RALY, PLEKHG3, TEAD1, NDUFB10, ENOX2, ATL3, ZNF687, GULP1, UACA, ANAPC1, CSE1L, CDH5, SETBP1, PHF3, PRP4K, SLC44A1, CHD6, FUNDC1, PLSCR1, MMD2, RALGAPA2, CHRDL1, USP8, QSOX2, CD180, ISOC1, PLS3, DLL4, NHP2, CMTM1, ELAVL2, PEX12, ARHGAP19, SHISA2, EIF2A, ALDH9A1, SLCO2B1, CDK1, SLC35G2, ARFIP1, ARHGAP24, WNT5A, BRD7, QRICH1, METTL13, SLC7A2, IGF2BP1, RAP2A, CCDC180, SIX3, HCCS, F2RL2, PPM1M, TPH1, DLX6, ERVFRD-1, CRTAP, EBF4, TALDO1, KAT2B, MED12L, LSM14A, USP1, POU3F3, MTTP, IER2, MXRA8, PIP5K1B, GRPR, RMND5A, LMAN2, ITGBL1, EIF4A3, CCDC171, MAPKAPK3, PRIM2, BARD1, CD164, RND3, YIPF6, FGFR3, BORCS7, ALOX5AP, NEK6, PDLIM5, VWF, CYSTM1, FUBP3, CREB1, KCNH6, NUDT15, KCNA5, ADAMTS4, ZNF764, RAB7B, CDKN3, ASRGL1, MRPS10, FOXJ1, KCNC2, CENPS, POLA2, AIDA, NPEPL1, RTKN2, DACH2, LRRC1, PIGN, SDC4, SHROOM3, RDX, PHF8, SMOC1, TBC1D8B, ICAM2, STK3, CUBN, MCMBP, HDHD2, B3GLCT, FBXL14, STXBP4, MCM6, ARHGAP42, SPESP1, NCAPH2, COBL, PLEKHG1, MYEF2, NPTX2, IGFBP3, CRAMP1, ANKRD61, PITPNB, FGFR1OP2, KIF19, S100A13, ACSF2, TMT1A, ENTPD3, THBS1, CCND1, PALLD, CPNE1, FAAP24, ST6GALNAC3, TSACC, NUDT12, CRYZ, TPM1, INCENP, NOX4, GID8, GLB1, ELOB, HUS1, RASSF8, FZD6, IFITM2, EOMES, ECT2, TMEM64, CEP63, SERP1, HAUS6, PIEZO1, LAPTM4B, JAG1, SLC7A1, KCNK5, APCDD1, AKNA, CTF1, CD9, INTS2, MMGT1, TOR1AIP2, MYO5B, KCTD20, EMP3, MSL2, DDX3X, CCDC12, SEMA5B, BUB1, GEN1, DTD2, KMT5A, LHX2, RPL28, TTC12, FLVCR2, ELOVL5, MRC2, NHLH1, CTC1, EMP2, SELL, ETV1, EMP1, NFATC2, PPFIBP2, PTBP1, IFI35, NPC2, GPRC5B, ZC3HAV1, P2RY10, PAXIP1, ERAP1, CHAF1A, NIPBL, TMEM254, PTER, TOMM40, RAB8A, NEMP1, RTTN, MECOM, TTLL8, CEMIP2, RTP1, MICU2, IFT43, LRP4, TMEM176B, PALM2AKAP2, TIMP1, ONECUT1, SIM1, UNC93B1, TBC1D5, RILPL2, ELOVL2, UNCX, CENPV, ORAI3, SLC25A40, NUP85, ESPL1, ABCA1, SS18, CXCR4, E2F1, PLAG1, AURKA, ABT1, KCNH7, SLC5A3, PRKD2, SEPTIN10, CDKN1C, BNC2, CBR3, ZNF474, SKAP2, ACTRT3, TFAP2C, BAZ1B, METTL6, MRPL4, GZF1, NTS, MEIS2, TLR7, TTI1, KLHL15, ADARB2, RFC1, PCDH18, SLC7A6OS, LAMA4, CYBA, PSPH, RIN2, GEMIN4, MMP2, CCDC77, CHD1L, PCNX4, TSPAN12, MANEA, HBP1, ALPL, CYYR1, SKA1, ARL6IP6, NDP, LDLRAP1, NSD2, HNRNPAB, DEPDC1B, NSL1, PDCD6IP, ELP4, AP3B1, HAT1, TUBGCP3, DCP2, TRNAU1AP, PARD3B, DRC10, RCN1, TEAD3, ID1, PLA2G3, CDC25C, PID1, C1QA, PA2G4, OTOG, DDIT4, CDKN2C, DPH5, LLGL1, IFI44, FGF14, HES5, PPM1B, DCTPP1, EIF4EBP2, EPB41L4A, EGFLAM, WDR1, RAP1B, COBLL1, LRRC58, CUX1, DCPH1, ITSN1, SRPX, NIM1K, CATSPERT, NRK, P2RY1, PRKD3, ATOH8, DMRTA2, CSF1, ADAMTS19, ANGPT1, PURB, IQGAP2, IGSF10, GPR137B, COMMD9, TAFA3, TRIM21, TPGS2, NHLRC2, PHIP, DNALI1, PHYH, KIF18B, ELL2, RAB3GAP1, TMTC2, ZNF771, PHF21B, PLVAP, SKP2, NR2F6, LOC102724560, KAT7, OSMR, CLP1, TJP2, UBE2I, TAMALIN, KRCC1, METTL3, ARHGEF39, HDGF, ALMS1, DNAJC10, CIP2A, TARS1, NAA38, ALG12, NACC1, G3BP1, DOK5, TIAM1, DLX2, MPZ, SLC2A1, TSEN15, CENPF, GYPC, PDLIM1, WDR62, MIS18BP1, VAX1, ARID5A, NEUROD1, FOXO3, ERG, TSPAN15, CCDC134, MCM7, GAS1, TYMS, ABCD2, MRPL58, MYO6, WWTR1, TXN2, EYA2, DGLUCY, PIK3R2, USP6NL, KIF6, TMX1, CHST14, TMEM107, LHX9, RFX4, CENPA, NEIL3, ZNF154, RXRG, POFUT3, BTBD7, MYBL2, DRG2, LITAF, TRAF3, RUMY1, PLOD2, THAP12, EYA4, LRTM3, CEP152, PLK1, CYTL1, SLC30A10, PIM1, CCNA1, TMEM216, TMX2, CCND2, NUP107, PSMC3, TIE1, CAMTA1, NIPSNAP2, UNC50, MYO9B, BCDIN3D, TNFRSF11B, STIL, DLL3, SMAD9, TLCD3A, MOB1A, CTDSPL2, MED4, PAX7, DHRS3, KIF27, PLXNC1, SPATA18, EHHADH, PTCH1, PAM, SALL1, VEGFC, PDZD11, ATAD5, HOPX, H2BC9, POFUT1, RBPMS, TANK, LRRN3, HJURP, ATM, IGFBP4, FBXL7, TEAD4, KIF15, COMMD1, TRAPPC2L, TCF12, COL9A1, LDHA, E2F5, ITGA6, BMPR1A, NAALAD2, ITGB5, ANXA13, PARD3, MREG, NFKBIA, AMOT, UBIAD1, ZNF664, RFC2, FOXO1, ITPKA, BABAM2, FANCM, FAXDC2, TTC23, GNA15, CRLF3, SDHC, DUSP16, HSPE1, TMEM138, TDRP, POLQ, SLC39A13, KATNAL2, NCAPG2, TOPBP1, C5orf15, MSRB3, NUP43, DRC8, SRPX2, NEK2, ZBTB39, SCN5A, SOX21, SIX4, CCDC15, MDFIC, MBNL1, FYCO1, PTPDC1, PTX3, CCNB2, TAF8, TSPAN11, BHLHE23, TRIP4, JADE3, STON2, POP1, GPM6B, CA14, MBNL3, POGLUT3, KIAA1614, FOS, E2F7, ANTXR1, NQO1, STAT1, JSRP1, OLFML2A, BUD13, CDCA7, SPATA6, RAD18, TESPA1, CARHSP1, BMP2K, EFNB1, PLEKHF1, AADAT, SPATC1L, MANBA, TRIL, SPATA1, INTS7, CD82, ANXA5, KIF20B, IRF1, PPP1R15B, MEPCE, ADGRL4, ABCC9, TTPA, PLS1, RIF1, KDELR3, HEPH, UGGT2, MEGF10, PRDM16, BLOC1S5, POLR3G, CPSF6, MFAP4, LRRC51, SWAP70, RBM23, CHPT1, BBIP1, MSL3, PPP4C, SELENOF, SLC9A9, RPA2, PSRC1, MACIR, PEF1, LRP5, PROSER3, SLC25A13, TNIP2, SRSF4, TBC1D31, ATPSCKMT, NFIC, SF3B3, OGN, AK2, MRPS27, MRPL48, SLC35E3, ITPR2, SAE1, ZNF608, SPEF2, ZC3H12C, MRE11, RBPJ, ANGPTL2, ABHD3, MOXD1, TMEM209, CLRN1, TMPRSS9, MKRN2, PPP1R17, GNPDA2, CBFB, SWT1, MFNG, ZSCAN30, TWSG1, PRXL2C, JAM2, CTNNAL1, UBE2T, MSN, STEAP3, RAMP2, CNTNAP2, MID1, OTX2, ZNF34, SLC25A37, EME1, SETD9, SNX1, RND2, EVC2, FBXO32, TLE1, UNK, DHCR24, LRIG3, PPP1R13L, OAF, SARDH, HGF, MIGA1, CDC14A, FANCC, SHCBP1, ERCC8, ADAMTS1, ZNF800, SMC5, SEPTIN2, SPICE1, ARAF, FRMD5, GJC1, MCCC2, INO80C, OLIG2, HDHD5, MAGI1, UTRN, INAVA, TREML1, CDK4, DCK, GSTT1, PAPOLA, SREBF1, CX3CR1, CILP, THSD4, EXOC4, VIM, APOOL, CKAP2L, CDCA3, ALKBH2, NIPAL2, PCGF5, TMEM187, PEMT, PCBD1, RBP1, NUDT1, FRRS1, SLC4A2, KANK1, ZDHHC20, TGFB3, ARHGAP18, LGALS4, ARL14EP, SOX1, TMPPE, ITGA2, ARMC10, DLX5, BCAN, MGMT, FANCA, DHDDS, HSDL2, FUS, CRYBG3, ST6GALNAC5, RAB8B, HAUS4, JAM3, MKLN1, RAB13, DTWD1, PSIP1, ADSS1, NOS1AP, FKBP14, COL4A6, FAM162A, ZXDC, HIBADH, DOCK5, DLG1, MFSD1, IGFBP7, ILDR2, AVEN, PREX2, MASTL, GNPDA1, PLEKHO2, MRPL23, CCNF, MEIS1, TMEM129, TUBGCP5, EBF1, CALCRL, TEX9, DNAH11, TBCCD1, AJUBA, SFRP2, VNN2, STRIP2, AHNAK, NSMCE1, MAOA, ZZZ3, TTYH1, ANO3, KCNJ2, OXSM, DCBLD2, ITPRIP, DNLZ, COG2, MCM10, ZFAND3, DIO2, MELK, ALAS2, MAP3K20, SPC25, LHFPL2, FRMD8, ESRP2, CHAF1B, CLN6, ZFP36L2, DBF4, WSCD1, NOTCH2, PKD2, TTF2, SLC52A2, CEBPZ, MEST, AURKB, ERF, PSMB9, UHRF1, SSBP1, TP53, MYT1, RAC2, ANKEF1, MIX23, TJP1, P4HA1, C1QL2, SNX5, ARL5A, BAZ1A, GIMAP4, KIF2C, HBQ1, DRC11, BORA, TMEM204, XYLT1, SKIDA1, HYKK, TUBD1, LZTS2, SPI1, HAVCR2, ANAPC16, ADD3, MAGEB4, ARHGAP11A, PCTP, PALB2, RMI2, LATS2, XPO5, ZNF24, MFAP3, MOCS2, SP1, GBP1, MT3, TGFA, GBGT1, PTAR1, BAK1, JUN, LPAR1, TANC1, TRMT10A, CYB561, GSTM2, REEP3, AFG2A, ST18, SPART, ARMCX6, NDUFAF6, CCDC88C, ABHD15, BCAP31, PYCARD, SMO, BTG2, PRAG1, ZIC2, HERC4, C1QB, LMAN1, TMPO, FN1, CAMK2D, MED28, MIMS2, WDR5, ETS1, MOB3B, FOXN3, HNRNPF, SWI5, NDC80, STK24, ARAP1, SLC39A1, FLRT2, TP53RK, MAP3K7CL, DCT, RB1, CORO2B, TPR, CEP70, VWA1, NAAA, SLC17A6, MLKL, CAMKMT, LEF1, MAVS, CCDC102A, H6PD, RO60, PNRC2, FGFR1, ZFP82, NHS, NDC1, PLEKHA7, SMAD6, NINJ1, SLC12A2, ACO1, MYH9, PHGDH, BUB1B, PAAF1, TLR4, OTX1, POC1B, CCDC8, NCAPD3, GCDH, RORA, ALCAM, SHROOM4, IL6R, PLK4, RACGAP1, SAAL1, H1-0, BLM, PLCB3, HNMT, ROBO2, ESCO2, SMC4, ARL5B, BEX2, MMRN2, DAAM2, KCTD9, EFHD2, TPM4, CEP128, CENPW, UBL3, EAF2, IMMP1L, SPATS2L, ETAA1, GTSE1, CENPM, F2R, CCDC34, TBXA2R, PLAAT3, CRB1, HPS1, HUNK, CA13, HMGXB4, SON, PBK, PRDX6, AQP4, MCM2, LBR, TMED1, RASSF9, MCM5, NAA50, HK2, CDK2, KLHL13, YAP1, PPM1D, ARF6, RASEF, P2RY12, SLITRK2, ZIC1, PENK, WIPF1, KIF23, PARVA, CIBAR2, SLC16A1, IRF2, GINS1, CLIC4, MANSC1, SSRP1, RBPMS2, CTNND1, PEA15, ERI1, CENPN, PI16, DPM3, ELAVL1, ZNF146, LIG3, SLC9A4, TRAPPC10, EZR, PLEKHH1, USP40, OST4, ERAP2, POU3F2, NFATC2IP, GASK1A, MSH6, COX5B, HES1, BUB3, BTG3, ZSCAN29, HAUS8, FAAP20, KLHL8, DOCK1, SALL4, FZD4, GINS3, CYB5A, SNRPB, LIMS1, PSMA1, PLOD3, RSPH3, DAP, ITGB4, GTF2IRD2, DKC1, TTYH2, FAM167A, NUP155, DIAPH3, AHCY, PLD1, SNRNP25, PSMB6, BCAP29, PHC2, EFEMP1, GJA9, R3HCC1L, CYP39A1, CA12, USP54, HSD17B13, CEP41, SRSF10, GSTM3, BFAR, ABCB4, TSPAN2, MTERF1, DMRT3, PTGR3, SPC24, CAPG, DGKB, ELAC1, GAS2, TERF1, CSRP1, ARID5B, FPGT, CENPI, NAPEPLD, PRKAB1, SNX3, ATP10A, ASPH, ASF1B, METTL18, CPT2, ABHD4, RGS3, SMC2, APLF, CD151, CSF1R, DMAC2, RHOBTB3, STAT5B, FLT1, SCUBE2, FREM2, THAP7, ANKFN1, ZFHX3, ZNF280C, AOX1, SHROOM1, SYT17, MTHFD1L, ANXA11, TSHZ2, UBA2, CSTF2T, ALDH1L1, HMBS, NXN, POLD3, HSPA14, ZMYM1, MAP3K1, SNX8, MAML2, RALBP1, NINL, TLK1, PKN2, NRARP, RASGRP3, SHE, VWA3B, WDR72, PSAT1, DACH1, RDM1, THUMPD2, ZRSR2, HPS3, SDC2, PARP9, XKR5, RNASET2, NUFIP2, REM2, SMC1B, FUT8, RLBP1, PRDM5, PPP2R1B, CENPP, DBF4B, SLC39A12, TRIP10, NPAT, TJAP1, BCKDHA, DLEU7, BBS2, SOX6, SPAG5, NUP37, THUMPD3, CHST9, DHX40, GINS4, NPB, AUNIP, GJA1, SP9, HES6, ZNF37A, ACTN4, RNH1, RFC5, GBE1, CYP51A1, CENPC, BBS4, GLI2, CHTF18, SH3RF1, CEP55, KIF24, NUP93, KIF11, SLC25A20, LIFR, CGAS, DYNC2I2, ING5, CYSRT1, CWF19L2, PROX1, ARFRP1, HSPH1, FEN1, ARL1, PROM1, SPPL2A, MTHFD1, PSMA2, SUCLG2, USP37, ZHX2, SCD, HLTF, SAMHD1, TMEM243, LANCL3, HMGA2, MCM8, GSTZ1, PMCH, XRCC5, BAZ2B, RHBDD1, RNF13, CALU, DMRTA1, STK33, ACP1, ST7, ABRAXAS1, CRTC3, IFT57, MXD3, KDR, LYPLA1, GHDC, WDR76, PABIR2, IFTAP, PNP, IRAK1, SH3TC2, CCDC50, GK, SLC67A2, BEND7, PTPN13, MED21, TNFAIP8, CD74, SEMA6D, PPIC, ERH, APBB1IP, FERMT2, FANCD2, IFT81, CGRRF1, CDK14, ANGPT2, ITGA4, TRIM5, SIGMAR1, SMAD4, BTG1, TEKT1, TTC21B, DIS3L, CTCF, CENPT, TFAM, HDAC9, EXT1, PER3, TNFRSF14, NNT, ALDH16A1, CLDND1, SEC23B, FMNL3, NUP50, FAM53B, LTBP3, WASF2, FAM117A, PDGFRB, PLXDC2, NRBP2, ZNF503, AQP5, HSPG2, LRGUK, HFE, KNTC1, CETN3, PPAT, TTK, SOD1, ACSS1, ZNF507, SASS6, EDAR, ITGA5, BNIP3, ZNF3, USB1, COL11A1, F3, PODXL, DIAPH2, NT5E, CCT5, HEY2, BMP4, MSH2, GART, KLF15, TIPIN, AMMECR1, HTRA1, RHEB, RAD23B, RPAIN, MSI2, KCNH1, P2RX4, TFEB, ASAH1, UBR7, RAD51B, STK17A, GDPD2, TMEM223, FLNA, NDRG2, PBX3, RUVBL2, B2M, GRN, CCN1, DUSP14, EVA1C, RUBCNL, METTL4, TRIP13, TMEM26, METTL25, STX4, ATAD2, ELAVL4, TARDBP, GXYLT2, GRAMD2B, E2F6, SORCS1, PEX2, ICOSLG, KNL1, STAG2, FAM43A, MID1IP1, VPS4B, TNS1, CENPE, AIF1, ZFHX4, SPRY2, CDC73, SYTL4, GPX7, EMCN, AGO1, GPX3, CHD1, CPNE3, SELENBP1, TMPRSS5, CFAP36, AFF1, MMP14, ADGRD1, BMPR1B, DCP1B, CKS1B, DUSP10, ELF1, SYDE1, NCKAP1L, SETD7, TBC1D4, ZBTB16, FGF19, ADORA3, PRTFDC1, IFT56, ARHGEF40, KCNS2, NCAPD2, SENP6, GSX1, GATM, PKMYT1, MBNL2, CWC27, LARP4, DARS1, RMI1, C1GALT1C1, BARHL2, RASSF4, S100A6, HNRNPA3, NUP160, FOXP4, CLDN5, SEPTIN8, DNAJC22, ANO5, TET1, METAP1D, TSPAN31, FAM111A, NDUFS4, IKBIP, CTSH, CDH20, ZNF518A, TENT5C, TRAM1, GRSF1, TAB2, PTPN2, ARVCF, MED17, ZNF184, RFC4, PRDX3, MACROH2A1, LCAT, CDC14B, MCC, HSPB1, CMC1, TFAP4, DDB2, PHETA2, CHTOP, S1PR1, ALG10, RANBP1, SLC35B4, GPSM2, IRAK4, AEBP2, GAMT, EML3, SAPCD2, BCKDHB, PDZRN4, MRPL11, SLC33A1, FKBP11, SRARP, RPRD1A, NDUFB7, ITPRID2, CASP7, CHEK2, SNRNP40, NSMCE2, CRYL1, KATNA1, ZNF70, TFRC, NARS2, SLC25A48, ODC1, NOTCH4, CDC42EP4, CCNJL, RCC1, SGO1, TROAP, HHIP, WDR19, SOX8, RAD54B, SFRP1, TRIM35, NHERF1, ATP10B, MPPE1, LFNG, PNRC1, NCMAP, RAD51C, TBL1X, PPP1CA, SSR1, HEY1, CMTM5, BMF, RFTN2, MMS22L, TMX3, TGIF1, IL11RA, NOTCH3, PLA2G4C, CD44, PEAK1, INHBB, KHNYN, TLN1, PPARA, CNOT1, POU2AF3, TIPE1, USP25, POU3F4, TRIM56, MYB, SLC25A39, HSPD1, RAN, HYI, CCHCR1, PAMR1, NEDD1, WIPI1, MVK, PASK, AAAS, BIRC2, PPP1R35, TCF7L2, TRMT112, DBI, EED, CHRAC1, HPCAL1, CISD2, NUP35, NXT2, PCK2, VPS54, EIF2AK1, NEK9, ADAMTS9, SCRG1, PTP4A2, PFN2, PLCD4, TCF19, REXO5, DHPS, VAMP3, SLC18A2, TMEM98, MBD4, CDCA8, RNFT1, PYROXD1, ARHGAP17, MPLKIP, SAMD4A, GIMAP7, KPNB1, FANCB, PDGFRL, SIRPB1, STAT5A, RGS2, ZBTB7B, PSMA7, IFIH1, COXFA4, KIF14, ZGRF1, ACVRL1, SPOPL, HEPACAM, GLRX5, CTNNB1, SIVA1, SP100, CD84, RAB32, CCDC9B, ST8SIA5, RBM15, RCN2, INTU, PRDX4, EXOSC2, MCM3, HAUS5, ACADM, PARPBP, RAMAC, SLC13A5, PDK4, ATP1A2, HMGN3, MEX3D, HNRNPM, MSI1, EPB41L5, ACTC1, ZNF568, SYNPR, ADGRG5, CRB2, NUP88, TACC1, HIRIP3, EXOSC9, TSPAN4, SERPINH1, HACE1, PIF1, ALG14, PEPD, SLC12A7, CIB1, TSC22D4, CNTLN, SP4, ARL4D, GRB10, ZNF438, ANP32B, LAMC1, NUP98, BANP, SPRY4, ZNG1A, CKAP4, CD2BP2, KCNJ10, ZNF143, IFIT3, GSTP1, NACC2, PHKA1, EMX2, MERTK, SAXO6, ANP32E, THOC3, USP16, GGTA1, NANP, TMEM45A, EGFR, CRADD, DDIT4L, HABP4, BACE2, TOM1L1, SP3, ZBED3, SRXN1, COL5A2, BLNK, ITGAV, VSTM4, CALHM6, ECSCR, MC4R, VPS35L, FANCG, TOP2A, SRBD1, NT5DC2, PTN, B3GALNT2, EPHA4, INPPL1, PIK3C3, EFS, LMNB1, XRCC2, FIS1, CAPS2, RNF180, ESRRG, DDX39A
